Paper: PMC8556257
Source: Rummagene, which extracts columns of genes from supplementary tables. Genes are given as human symbols even where the study used another organism, and not in the table's order.

Column: 41420_2021_710_MOESM3_ESM.xlsx-up-ID
Caption: sequencing to evaluate the overall effect of circETFA knockdown. As shown in Supplementary Table **S2**  Supplementary Table S2
Genes (170): ABHD17C, ADGRG1, ADIPOR1, ADPRHL1, AHNAK2, AMFR, AP1M2, APBB3, ARCN1, ARHGAP12, B4GALT7, BACE1, BSN, C12orf75, C1orf122, CAV2, CAVIN3, CDR2L, CHCHD10, CHPF, CHST3, COASY, COX5A, CPEB4, CPLX1, CPNE3, CREBBP, CRYL1, CT45A10, CT45A2, DCTN3, DENR, DLGAP4, DMWD, DNAJA4, DNASE1, DOCK11, DPM2, DPYSL2, DUSP15, EBP, ECHDC1, ENC1, EPN2, ERVV-2, FAM131C, FAM89B, FIGNL1, FOXD1, FOXD4L1, GABPB2, GAL, GATA4, GCC1, GCOM1, GDF15, GNAI2, GREB1, GRWD1, HKDC1, HMGCL, HMOX1, HOMER3, HS1BP3, HSPB8, HTRA2, IFT43, INSIG1, ISY1, JPH3, KCP, KCTD5, KPTN, KTI12, LAMTOR3, LOC102723996, LRRC24, LRRC27, LSM4, LURAP1L, LY6K, MAEA, MAGEA6, MAPK8IP1, MDFIC, MED12, MON1B, MRPL52, MSN, MYOF, NDUFV1, NEBL, NICOL1, NOSIP, NPHS1, OBSL1, ORMDL2, OSGIN1, PCBD1, PCBP4, PCDH1, PFKFB3, PGCKA1, PINK1, PKD1L2, POLR1H, PPIL6, PPP1R3F, PREB, PROB1, PROM1, RAB3IL1, RABGEF1, RAP2B, RASSF5, RBM12, RBM38, RBM42, RBPMS2, RENBP, RHOC, RHOD, RHOU, RILP, RNF135, SAC3D1, SCAMP1, SCD, SCN4A, SDSL, SKIC3, SLC25A46, SLC35A4, SLC43A2, SLC7A5, SNAP29, SORBS3, SOX18, SRMS, SULF2, SUPT6H, SYNE4, SYS1, TBX2, TEX264, THAP3, TMEM151A, TMEM198, TNC, TNFRSF10D, TOM1, TOX2, TPX2, TUT1, UPP1, UPRT, VGF, VPS4A, WDR91, YBX2, YIF1A, ZFP1, ZHX1-C8orf76, ZNF185, ZNF354B, ZNF395, ZNF444, ZNF511, ZNF579, ZNRD2

Column: 41420_2021_710_MOESM3_ESM.xlsx-up-gene_name
Caption: sequencing to evaluate the overall effect of circETFA knockdown. As shown in Supplementary Table **S2**  Supplementary Table S2
Genes (170): ABHD17C, ADGRG1, ADIPOR1, ADPRHL1, AHNAK2, AMFR, AP1M2, APBB3, ARCN1, ARHGAP12, B4GALT7, BACE1, BSN, C12orf75, C1orf122, CAV2, CAVIN3, CDR2L, CHCHD10, CHPF, CHST3, COASY, COX5A, CPEB4, CPLX1, CPNE3, CREBBP, CRYL1, CT45A10, CT45A2, DCTN3, DENR, DLGAP4, DMWD, DNAJA4, DNASE1, DOCK11, DPM2, DPYSL2, DUSP15, EBP, ECHDC1, ENC1, EPN2, ERVV-2, F8A1, FAM131C, FAM89B, FIGNL1, FOXD1, FOXD4L1, GABPB2, GAL, GATA4, GCC1, GCOM1, GDF15, GNAI2, GREB1, GRWD1, HKDC1, HMGCL, HMOX1, HOMER3, HS1BP3, HSPB8, HTRA2, IFT43, INSIG1, ISY1, JPH3, KCP, KCTD5, KPTN, KTI12, LAMTOR3, LRRC24, LRRC27, LSM4, LURAP1L, LY6K, MAEA, MAGEA6, MAPK8IP1, MDFIC, MED12, MON1B, MRPL52, MSN, MYOF, NDUFV1, NEBL, NICOL1, NOSIP, NPHS1, OBSL1, ORMDL2, OSGIN1, PCBD1, PCBP4, PCDH1, PFKFB3, PGCKA1, PINK1, PKD1L2, POLR1H, PPIL6, PPP1R3F, PREB, PROB1, PROM1, RAB3IL1, RABGEF1, RAP2B, RASSF5, RBM12, RBM38, RBM42, RBPMS2, RENBP, RHOC, RHOD, RHOU, RILP, RNF135, SAC3D1, SCAMP1, SCD, SCN4A, SDSL, SKIC3, SLC25A46, SLC35A4, SLC43A2, SLC7A5, SNAP29, SORBS3, SOX18, SRMS, SULF2, SUPT6H, SYNE4, SYS1, TBX2, TEX264, THAP3, TMEM151A, TMEM198, TNC, TNFRSF10D, TOM1, TOX2, TPX2, TUT1, UPP1, UPRT, VGF, VPS4A, WDR91, YBX2, YIF1A, ZFP1, ZHX1-C8orf76, ZNF185, ZNF354B, ZNF395, ZNF444, ZNF511, ZNF579, ZNRD2

Column: 41420_2021_710_MOESM3_ESM.xlsx-down-ID
Caption: sequencing to evaluate the overall effect of circETFA knockdown. As shown in Supplementary Table **S2**  Supplementary Table S2
Genes (233): ABRAXAS1, ACBD7, ACTG2, ADAMTS1, ADAMTS6, ADGRE1, ADGRG6, AFG2A, AGAP9, ANGPTL4, ANXA8L1, APOL1, ASB9, ASNSD1, ATXN10, BATF2, BEX3, BID, BIRC3, BMAL2, BRD10, BRIP1, BST2, BTBD3, BTN3A1, C1R, CACNG8, CASP1, CCL5, CCN1, CD55, CDC14A, CDK18, CFH, CHFR, CILK1, CISD2, CLTRN, CNBD1, CNGB1, COL4A1, CORO1C, CPED1, CREB5, CTSS, CXCL10, CXCL11, CXCL8, CYP1B1, DDX60, DDX60L, DEPDC7, DHX58, DIO2, DIPK1A, DNA2, DNAJC12, DOCK8, DTX3L, ECHDC3, EDN1, EFNA1, EFNA4, EIF2AK2, EIF5, EPB41L4A, EPGN, ERAP1, ERAP2, ERBB4, EREG, F3, FBXO16, FGD6, FKRP, FNDC3B, FOXL1, FZD4, GALNT4, GBP1, GBP3, GBP4, GBP5, GOLM2, GPC5, GPRC5B, H2BC18, HAS2, HELZ2, HERC5, HERC6, HIVEP2, HOXC5, HOXC9, HSH2D, HTR6, ID3, IDO1, IFFO2, IFI27, IFI35, IFI44, IFI44L, IFI6, IFIH1, IFIT1, IFIT2, IFIT3, IFIT5, IFITM1, IFITM3, IGF2BP3, IL1A, IL1B, IL1R1, IL6, IL7R, IQGAP2, IRAK2, IRF1, IRF7, IRF9, ISG15, ISG20, ITGB8, ITPR1, JUNB, KIAA0825, KYNU, L3MBTL3, LRRK2, LTB4R, LXN, MAP2K4, MARCOL, MMD, MUC5AC, MX1, MX2, NCF2, NCOA7, NFE2L3, NFKBIA, NFKBIZ, NMI, NOL9, NPR2, NUAK2, OAS1, OAS2, OAS3, OASL, OLR1, OTUD1, PALS2, PAN3, PARP10, PARP14, PARP9, PCMTD1, PDLIM5, PDZD2, PHF11, PHLDB2, PI3, PLSCR1, PNRC2, POMK, POU5F2, PRKG1, PTGER4, PTGS2, PTPRJ, RABGAP1L, REC8, RIGI, RNASET2, RNF182, RNF31, ROBO2, RSAD2, SAMD4A, SAMD9, SAMD9L, SAMHD1, SDC4, SECTM1, SEMA3C, SERPINE1, SFXN2, SHFL, SLC7A2, SMAD6, SNAP25, SP100, SP110, SPACA6, SPINK13, SRGN, STAT1, STAT2, STEAP4, SYCP2, TCEA3, TCIM, TDRD7, TEAD1, TGFB2, THAP9, TIMM23B, TMEM52B, TNFAIP3, TNFRSF1B, TRANK1, TRIM14, TRIM34, UBE2L6, USP18, VGLL3, VPS36, WNT2B, WNT5A, WWP1, XAF1, ZC3H11A, ZC3HAV1, ZFP14, ZMYND11, ZNF236, ZNF254, ZNF460, ZNF48, ZNF724

Column: 41420_2021_710_MOESM3_ESM.xlsx-down-gene_name
Caption: sequencing to evaluate the overall effect of circETFA knockdown. As shown in Supplementary Table **S2**  Supplementary Table S2
Genes (234): ABRAXAS1, ACBD7, ACTG2, ADAMTS1, ADAMTS6, ADGRE1, ADGRG6, AFG2A, AGAP9, ANGPTL4, ANXA8L1, APOL1, ASB9, ASNSD1, ATXN10, BATF2, BEX3, BID, BIRC3, BMAL2, BRD10, BRIP1, BST2, BTBD3, BTN3A1, C1R, CACNG8, CASP1, CCL5, CCN1, CD55, CDC14A, CDK18, CFH, CHFR, CILK1, CISD2, CLTRN, CNBD1, CNGB1, COL4A1, CORO1C, CPED1, CREB5, CTSS, CXCL10, CXCL11, CXCL8, CYP1B1, DDX60, DDX60L, DEPDC7, DHX58, DIO2, DIPK1A, DNA2, DNAJC12, DOCK8, DTX3L, ECHDC3, EDN1, EFNA1, EFNA4, EIF2AK2, EIF5, EPB41L4A, EPGN, ERAP1, ERAP2, ERBB4, EREG, F3, FBXO16, FGD6, FKRP, FNDC3B, FOXL1, FZD4, GALNT4, GBP1, GBP3, GBP4, GBP5, GOLM2, GPC5, GPRC5B, H2BC18, HAS2, HELZ2, HERC5, HERC6, HIVEP2, HOXC5, HOXC9, HSH2D, HTR6, ID3, IDO1, IFFO2, IFI27, IFI35, IFI44, IFI44L, IFI6, IFIH1, IFIT1, IFIT2, IFIT3, IFIT5, IFITM1, IFITM3, IGF2BP3, IL1A, IL1B, IL1R1, IL6, IL7R, IQGAP2, IRAK2, IRF1, IRF7, IRF9, ISG15, ISG20, ITGB8, ITPR1, JUNB, KIAA0825, KYNU, L3MBTL3, LRRK2, LTB4R, LXN, MAP2K4, MARCOL, MMD, MSANTD3-TMEFF1, MUC5AC, MX1, MX2, NCF2, NCOA7, NFE2L3, NFKBIA, NFKBIZ, NMI, NOL9, NPR2, NUAK2, OAS1, OAS2, OAS3, OASL, OLR1, OTUD1, PAN3, PARP10, PARP14, PARP9, PCMTD1, PDLIM5, PDZD2, PHF11, PHLDB2, PI3, PLSCR1, PNRC2, POMK, POU5F2, PRKG1, PTGER4, PTGS2, PTPRJ, RABGAP1L, REC8, RIGI, RNASET2, RNF182, RNF31, ROBO2, RSAD2, SAMD4A, SAMD9, SAMD9L, SAMHD1, SDC4, SECTM1, SEMA3C, SERPINE1, SFXN2, SHFL, SLC7A2, SMAD6, SNAP25, SOD2, SP100, SP110, SPACA6, SPINK13, SRGN, STAT1, STAT2, STEAP4, SYCP2, TCEA3, TCIM, TDRD7, TEAD1, TGFB2, THAP9, TIMM23B, TMEM52B, TNFAIP3, TNFRSF1B, TRANK1, TRIM14, TRIM34, UBE2L6, USP18, VGLL3, VPS36, WNT2B, WNT5A, WWP1, XAF1, ZC3H11A, ZC3HAV1, ZFP14, ZMYND11, ZNF236, ZNF254, ZNF460, ZNF48, ZNF724
